Paper: PMC4077061
Source: Rummagene, which extracts columns of genes from supplementary tables. Genes are given as human symbols even where the study used another organism, and not in the table's order.

Column: rsob-14-0030-File006.xlsx-גיליון1-Table_S1_TargetScan_predicted_targets_of_the_miR-17-92_family
Caption: Table S1
Genes (1212): NBEA, NIBAN1, AFF2, TMTC1, BAHD1, NEK9, GABPB1, FRMD4A, MAST3, NKX2-2, DPYSL2, COL19A1, RBSN, PANX2, HIF1A, RASD1, C2CD2, EREG, SCAMP2, VASH2, FXR1, PLEKHA8, UBASH3A, GABBR1, PLCB1, OTUD1, RAPH1, ZXDA, RAB11FIP5, LIMA1, CDC25A, ATXN7L1, YES1, SCN1A, UBE2J1, EFNB2, CCND2, SIK1, ERICH3, ST8SIA2, EGLN1, MEX3D, PLAG1, IGF2BP1, TAGAP, GPC6, TET3, ORAI1, LUZP1, CLIP4, LIF, MIDN, RRM2, TENT5C, CCNJ, KPNA2, MAP3K13, MBNL3, FAM168A, DNM2, EZH1, APBB2, GNS, CAPN15, OGA, GALNT10, ZBTB14, RHOC, WDR37, THRA, CDC40, RAB22A, USF3, ASF1A, SLC29A2, VAPA, ATG16L1, TNFAIP3, STAT3, CHD9, RNF2, E2F3, GXYLT1, IPMK, MRTFB, STK38, EGR3, GBF1, ZNF70, GPD2, RSBN1, FGF5, UNKL, ZBTB9, NBL1, NAPEPLD, TNS1, LHX8, UBE2Q2, WDFY3, EFCAB5, CAMK2N2, VAV2, FOXA1, FZD4, PCDHA8, DLGAP1, SLC22A23, PRDM12, REEP3, UTP25, CCDC50, GMNC, CDCA7, PTPRD, WASF3, BNIP2, RBM24, ANKRD12, BMPR2, SOS1, TGOLN2, STK33, BICRAL, KLHL15, PIP4K2C, NFIB, NIN, CIT, GPR6, KPNA4, ENPP5, PLS1, BTG3, U2SURP, ZNF2, EPB41L5, PCDHA4, UBR5, SRPK2, SIPA1L3, HECTD2, DMTF1, ENTREP2, SALL1, DPF3, REST, DSG4, PTEN, ELK4, ARID4B, NEURL1B, MYCN, DIP2A, SOWAHC, JAZF1, PTBP1, C9orf40, FJX1, XRRA1, HBP1, ACBD5, NIBAN2, CCDC25, RAPGEF1, CELF2, FGF4, MYO1D, PIKFYVE, ZFYVE9, ATXN1, ST3GAL1, LAMP5, GALNT4, FAM3C, FZD7, CSRNP3, OSR1, CREB5, FOXL2, ZNF25, USP6, SPART, ZNF652, MIMS1, PLEKHM1, SLC5A3, YPEL1, UBFD1, FSTL4, TRPV6, SLC39A9, ENTPD4, MAP3K9, NSD2, CD69, LRP1B, LYSMD3, PPP1R21, WEE1, ITPRIPL2, PLEKHA3, ZBTB7A, SQSTM1, TBC1D20, PXYLP1, UHMK1, IRF9, CCND1, NTRK3, SH2D5, FOXJ3, PDE3B, RGMA, ZFYVE26, MAP3K1, FBXO28, FRZB, RNF6, NRIP3, CHD5, RNF4, PPP6C, ETV1, KIAA0232, FAM13C, FAM219B, NR2C2, DOK6, ARHGEF10, SEMA5A, MAP3K2, AMER2, SLC30A7, UXS1, RAB11FIP1, HMGA2, CALD1, FAT2, CITED4, LRRC20, PRR15, SLITRK3, IRF2BP2, MKNK2, RRAGD, ZFY, CAMTA1, ARHGEF28, PEX5L, C2orf69, S1PR1, MAP7, OSTM1, DENND6A, SLC48A1, EPHA4, SCML2, HSPA8, AGFG2, PCDHA11, SENP5, CYBB, FBXO31, ITFG1, LCOR, SLC36A1, FRMD4B, NCKAP5, CYLD, SCN2A, PRR16, GRAMD1A, KCNMA1, PCDHA10, ZNF532, USP46, PPARD, USP13, TMEM168, ABHD5, RPA2, HCN4, NHLH1, WNK3, MOSMO, AFG1L, DYNLT5, ACVR1B, ZBTB21, WNK1, BCR, BNC2, CLOCK, SAR1B, PKD2, SLAIN2, PTGER3, ERC1, TPRG1L, RETREG2, UNK, SLITRK2, SNRK, ZFPM2, JAK1, PCYT1B, AEBP2, GLDN, LRCH1, TOLLIP, RIMKLA, KCNJ10, PARD6B, SIKE1, AHRR, RHO, KLHL20, TBC1D15, SEMA4G, DLC1, KIAA1671, FBXO10, SNX16, ELAVL2, PKNOX1, KIAA0513, TMEM135, TP53INP2, PHIP, TMX3, LMO3, RCOR1, MMP24, REPS2, JRKL, MAP3K14, PREX1, FBXO21, METAP1, SOX4, TMCC1, DAB2, MID1, EMSY, SNX21, SFXN5, RUNX1, ZDHHC1, DCUN1D3, AFF4, ABCA1, PAPOLA, OSBPL5, PTGR3, NAV2, DMRTA2, SOBP, SP8, WDFY2, PPP2R2A, TGFB1I1, RNF38, PBX3, ARHGAP1, PCDHA12, PHF1, PHLPP2, PCDHA5, SAMD8, LRIG1, RBMS2, CCNT2, EGLN3, MAPK4, RPS6KA1, PURA, HMGB3, IGSF10, CANT1, CDH24, MICAL3, DUSP8, LHX6, JOSD1, PCBP2, STYX, ADGRD1, TMBIM6, FBXL3, GGCX, MINK1, KIF26B, RB1, LDLR, SAMTOR, RAB10, SLC30A3, SPRY4, VSX1, RUBCN, ZNF800, NFAT5, DDIAS, ADAMTSL2, ORMDL3, HP1BP3, GOLGA1, SLC4A4, RASGEF1A, PCDHA9, CEP120, TSHZ3, PLXNA1, BTBD10, DDHD1, MYO5B, SLC41A1, RBMS1, RAB12, SLC16A6, FHIP2A, CRIM1, HDAC4, ADAMTS5, CHAF1A, ZDHHC8, PFKFB3, PDCD1LG2, MCF2L, CELSR2, POPDC1, FZD3, CASP2, PTPDC1, FAF2, PDLIM5, FGD4, OTUD3, NKX3-2, ITPKB, MED12L, ELOA, KIF5A, KRT81, SLC46A3, BECN1, M6PR, TBL1X, FNDC3B, BCL2L2, TVP23B, ATAD2, CDC37L1, CEP97, DENND11, CRIPT, OXR1, NDEL1, RAPGEF4, AEN, ANO6, ZNF704, COL4A1, MBD2, BNIP3L, JPT1, PHF6, ABHD2, AKT3, SULF1, ZBTB41, CRTC3, SLC24A2, SLC25A36, FCHO2, KAT2B, IL17RD, RBM20, UPF3A, PTPN4, CABLES1, ARL1, COQ2, CNN1, PCDHA13, IQSEC1, CSGALNACT1, PIK3R1, SUCO, HPS5, EEIG1, FRMD6, RAPGEF5, ALX4, RIMS2, LDLRAD3, NR4A3, CSNK1G1, MYLIP, HYCC2, PCDHA3, SRCIN1, SV2B, CAMTA2, ARL4A, FRS2, MPDZ, SLC17A7, CADM2, BMP2, IPO7, GIT2, TNRC6B, ZNF618, DIP2C, UNC80, UBXN2A, B4GALT6, DNAJC16, HOOK3, RORC, ARHGAP26, TP73, SOCS7, ANKRD52, ZC3H12C, CHRM2, ZBTB33, PGP, PPP3R1, STC1, UBE2QL1, USP28, SHOC2, TXNIP, RPS6KA5, CENPQ, NEDD4L, YOD1, MAP3K5, AKAP13, KMT2A, GID4, FBXO39, KLF3, USP31, A1CF, ADRA1B, PCDHA6, ICMT, SGTB, STK11, TAL1, DDX5, AKTIP, PTHLH, SLC1A2, PAFAH2, SORL1, SNX9, SS18L1, ZNF385A, SRSF12, CMTM4, E2F2, CTSA, MARCHF1, TRPS1, IRF1, CNGB3, ZC3H7B, CEP128, ARID4A, DLGAP2, PKD1, MFAP3L, FASTK, RNF128, CYB561D1, TACC1, SLC4A7, CAPRIN1, CTDSPL2, USP32, PCMTD1, NHLRC3, PCDHA2, PRRG4, ARHGEF18, TNKS2, DORIP1, LPGAT1, TENM1, TTPAL, GPR137C, NEUROG1, PDPR, RND3, FAM13A, ERO1B, B3GALT2, UBASH3B, GATAD2B, PFN2, TP53INP1, UBE3C, AMPD3, STXBP5, ST6GALNAC6, PAFAH1B1, CNOT7, DYRK1A, EFNB1, MAP3K11, SNTB2, MIER3, PCDHA7, PTPRJ, ATXN1L, AK4, EEA1, AFF1, ATL3, TANC2, TBX3, RYBP, ISM2, ZNF367, C6orf120, SH3BP5, ZBTB8A, INO80, SYNE1, HOXB13, IP6K1, SINHCAF, ARL4C, USP24, PRDM2, EPHB4, UBC, MCM3, VLDLR, ATG14, RSRC2, CENPO, MAP3K12, UBQLN4, KIF3B, SSH2, MAT2B, EXPH5, CCNG2, ACAP2, TCF4, SIRT7, TADA2B, KIAA1191, OSM, GUCY1A1, ARHGEF3, FURIN, YTHDF3, BCL11B, ANKRD50, FBXO48, MECP2, NUFIP2, SMOC1, USP53, MAPRE1, PPP1R3B, RACGAP1, PAM, NAGK, SIRPA, FAIM2, HSPA6, ZBTB44, DENND10, ILDR1, SMAD6, LAPTM4A, ITGB8, NRSN1, SERP1, PPP6R3, FBXW11, ARHGEF7, NBEAL1, BTBD7, POU2F1, PLCXD3, SMURF1, APPL1, SMOC2, SYNRG, TNRC6A, FAM117B, PGM2L1, ANKRD9, ARHGAP12, NEUROG2, GAB1, PHAF1, LRP4, ATP1A2, CCL1, NKIRAS1, ANKH, SMAD5, IRAK4, VANGL1, SKI, WDR82, SLC49A4, ACSL4, GRHL2, PRR14L, SLC7A2, TNFSF11, FIBIN, SLC11A1, ZMAT3, HAPSTR1, MARK4, TMUB2, PCDHAC1, E2F5, SYNCRIP, TANC1, TMEM64, BCL6B, FOXJ2, DENND5B, EPHA5, GDF11, FAT4, RASL12, GCC2, BHLHE41, CORO2B, MAPRE3, DEF8, RPS6KA4, CXCL8, BAMBI, PLSCR4, TMEM50B, ABCG4, FOXQ1, LYST, INO80D, KMT2C, RARB, RAB5B, ATP11A, POLQ, ZNFX1, COL4A3, RAPGEF2, FBXL5, PHTF2, GMCL1, SFMBT1, PSD, ZIC1, STK17B, OCRL, ZNF697, MAP3K8, TNFRSF21, CX3CL1, SAMD12, SCD5, TRIP11, SLC6A9, YPEL2, ANKIB1, CPEB3, LRRC55, TSHZ2, PDGFRA, MTMR3, NUP35, BICD2, USP37, SLC25A27, TRIM44, SUSD6, LIMK1, AHNAK, SLC33A1, MBD5, MASTL, QKI, SERTAD2, SSX2IP, ANKRD33B, RBL2, GNB5, ZSCAN25, TNRC6C, FLT1, AFG2A, GIGYF1, PDK3, CDC23, CHIC1, RGMB, ATG7, PTGFRN, MIER2, SH3PXD2A, TIMM17A, CAPRIN2, TBC1D8B, PPP1R37, NPAS2, F2R, USP3, CYBRD1, AKAP11, AGO1, ITGA4, RBM15B, TTC9, KDM2A, MARCHF8, ADAM9, ZBTB4, PLEKHO2, CTDSPL, EHD3, RAPGEFL1, ZDHHC9, ST6GALNAC3, NCOR1, CACUL1, SLC16A9, VPS13C, RPS6KA6, PIP4K2A, MAP3K3, MSL1, STRIP2, ASH1L, ALDH1A3, PGBD5, TMEM100, MYF5, ELK3, DPP3, EGR2, SYT7, SRGAP3, SOCS6, DERL2, ZRANB1, AJUBA, MGLL, TBC1D17, F3, ITCH, TPPP, JCAD, TRIM3, TSG101, NANOS1, DSTYK, ZFAND4, INTS6, FNBP1L, SETD7, SLC24A4, ANKFY1, RASSF3, TNFAIP1, LAMA3, ZBTB18, ISM1, RAB8B, MKRN1, MSMO1, OPCML, TMEM123, CMTR2, TRAPPC10, PTPN21, FGD1, TRIM66, CC2D1A, AP2B1, KDM6B, KLF12, NR4A2, PPARA, FAT3, TWF1, TBC1D9, HABP4, RAB11FIP4, ZNF597, MXD1, NAA30, BRMS1L, IL6ST, ABL2, NCOA3, TSPAN9, GOSR1, ATG2B, HECA, ZHX2, TRIM36, RUNX3, CIC, TMEM245, FGD5, SPOPL, TUSC2, ZNF280B, ATOH8, RORA, ARHGAP35, FBXO41, PEAK1, GDA, SLC40A1, PLAGL2, ZBTB43, COX7A2L, IKZF4, PTGDR, KLHL28, RPS6KA3, TMEM167A, RASL11B, PAK5, CRK, DOCK4, MED17, EIF4G2, KCNJ8, FEM1C, MTURN, ARAP2, RAP2C, TRIM8, SYTL4, TCF7L1, LYPD6, POLR3G, MYT1L, APCDD1, KLF11, RABEP1, RANBP6, RSRP1, EPHA7, LDLRAP1, CREBRF, PPP1R15B, PLA2G6, TIAM1, TOPORS, TAOK2, TRAPPC14, ZBTB6, NCEH1, KLF10, SLC2A4, PANK3, KLHL22, SHANK2, EIF4H, FAM131B, PURB, TAOK1, ACTR1A, PRKACB, MYCL, PPP2CA, GPR137B, UBE2W, TRIP10, PRRG1, FOXF1, NPLOC4, ZMYM2, ZNF236, SLC45A4, BCL2L11, MAPK1, TLCD3A, AAK1, SRGAP1, XRN1, ITPR2, CRCT1, URI1, ZFP3, SESN2, PTPRO, PCDHAC2, SPRED1, TMEM131L, KPNA3, DPYSL5, PAPOLB, PTPN3, MCC, XYLT1, C3orf70, NPAS3, TAOK3, KLHL12, NR2C1, PLEKHG1, RAD23B, MKLN1, SEMA7A, RGL1, DNAJB9, PITPNA, HS3ST5, EPB41, RPS6KA2, MAPK9, POC1B-GALNT4, MTSS2, PBK, ARHGAP42, DNAJC27, MTMR2, NABP1, SUMF1, HLF, EFCAB14, FAM199X, PTP4A2, DUSP2, PPP6R2, HMBOX1, WAC, RASSF2, NHSL3, DNAL1, MARCHF6, CNOT12, ZFYVE16, VASP, YPEL4, ZSCAN20, CDK6, ADIPOR2, TMEM25, CROT, POU6F1, MAPK1IP1L, THRB, FMNL3, TXLNA, TGFBR2, NOL4, CNNM3, TBC1D10C, P2RX4, MCL1, GABBR2, SSH1, ST8SIA3, APP, UEVLD, SASH1, WFS1, HAUS8, SCRT2, IQSEC2, TAFA1, RB1CC1, CASP7, CFL2, PKN2, TMEM127, SEMA4B, FYCO1, RLIM, ANKRD13C, CUL3, TAPT1, SACS, MTF1, BBX, CRAMP1, PFKP, MLLT6, RBL1, TSC22D2, E2F1, CXCL14, SLC9A2, PGAP1, GAREM1, AP3D1, SMAD4, SMAD7, DYNC1LI2, L3MBTL3, DEDD, CD274, PAFAH1B2, PPARGC1B, UCP3, RELL1, XIAP, MFN2, USP54, MBTPS1, TET1, NTN4, DNAJB6, CERS6, MMP2, IL25, HEG1, ZFP91, KIF23, RUFY2, WIPF2, ZNF362, FGF12, NEUROD2, TLE4, ATG2A, VEGFA, NPAT, ZNF148, ZNF862, ADAR, ERBB3, DRD1, ZNF512B, VCL, STX6, PHC3, DCAF8, C3orf38, NRP2, RUNDC1, NHS, MYNN, ULK1, SYAP1, PKIA, PPP2R3A, CEP57, FOXK2, CDKN1A, CCSER2, DCBLD2, ZNF202, SNX8, FNDC3A, TTC39C, ZNF217, ZBTB47, ATP2B2, CNOT6L, PRDM10, PSEN1, ARSJ, HS2ST1, ARHGEF11, PRRX1, LASP1, HAS2, CREB1, SYNM, TIMP2, SPTY2D1, SCAMP5, MARCHF4, GNPDA2, TRIM37, NACC2, CYP26B1, TRIOBP, LRP8, PPM1A, FAM117A, NTN1, TET2, RNF13, KCNK10, RETREG3, LITAF, EIF5A2, GLIS3, QTMAN, DAPK2, ERI1, ZFTA, ANKRD29, MORF4L1, PCDHA1, CMPK1, CEP170, CRY2, SLC39A6, WWC2
